Paper: PMC4510577 (part 2 of 2)
Source: Rummagene, which extracts columns of genes from supplementary tables. Genes are given as human symbols even where the study used another organism, and not in the table's order.

Column: srep12319-s1.xls-Sheet1-Unnamed_5
Caption: Supplementary table 1
Genes (1121): A1BG ABCA1 ABCA3 ABCB4 ABCG1 ABCG4 ABHD12B ABO ACADL ACE ACP5 ACSL6 ACSS3 ACTL8 ACVR1C ADAM11 ADAM12 ADAM19 ADAM30 ADAMTS1 ADAMTS12 ADAMTS15 ADAMTS17 ADAMTS18 ADAMTS2 ADAMTS20 ADAMTS5 ADAMTS9 ADAMTSL2 ADARB2 ADCY4 ADCY5 ADGRB3 ADGRG2 ADGRL4 ADM2 AEBP1 AGBL4 AHNAK2 AHSG AIFM3 AK5 AKR1E2 AKR7A3 AKR7L ALKAL1 ALKAL2 ALPK3 AMIGO1 AMOTL2 ANK1 ANKRD30B ANKRD55 ANKRD7 ANKS1B ANO1 ANO3 AP1M2 AP3B2 APBB2 APCDD1 ARHGAP20 ARHGEF26 ARHGEF28 ARHGEF37 ARHGEF40 ARL10 ARNT2 ARPP21 ARSJ ARTN ARVCF ASAH2B ASB10 ASCL2 ASCL5 ASIC1 ASIC2 ASIC4 ASPNAT ASTN1 ASZ1 ATAD3C ATP6V0A4 ATP6V1C2 ATP7B ATP9A B3GALNT1 B3GNT4 B4GALNT2 BAALC BAIAP2L1 BAIAP3 BCL11B BCL2L11 BCL6 BDNF BEGAIN BEX1 BHLHA15 BMP4 BMPER BOC BRINP2 BSND BTC C17orf107 C18orf63 C1QL3 C1QTNF12 C1QTNF4 C1QTNF8 C1orf87 C2CD4A C3orf70 C5orf52 C7orf33 CA12 CA3 CABCOCO1 CABYR CACHD1 CACNA1C CACNA2D2 CACNB4 CACNG3 CADM3 CALCR CALML5 CAP2 CARD14 CASR CATSPERQ CAV1 CAVIN3 CBS CCDC136 CCDC166 CCDC178 CCDC180 CCDC60 CCDC74A CCDC74B CCDC81 CCK CD1A CD38 CD8A CD8B CDC20B CDCP1 CDH18 CDH7 CDK5R2 CDKN2A CDKN2B CEACAM7 CELF2 CERKL CERS3 CES5A CFAP221 CFAP96 CFTR CGREF1 CHDH CHGA CHL1 CHN1 CHODL CHRNA1 CHST8 CIMAP1D CKM CKMT2 CLCF1 CLCNKA CLDN11 CLDN14 CLEC3A CLIC5 CLMB CLPSL2 CMKLR1 CMKLR2 CMYA5 CNFN CNMD CNTN1 CNTN2 CNTNAP5 COCH COL15A1 COL16A1 COL18A1 COL1A2 COL4A4 COL5A1 COL5A3 COL9A1 COL9A2 CORO2B COX6B2 CPAMD8 CPE CPLX4 CPM CPNE2 CPNE7 CRCT1 CRHR2 CRIM1 CRIP1 CRIP2 CRMP1 CRTAC1 CRYBA2 CSDC2 CSF1 CSNK1A1L CSPG4 CSPG5 CSRP2 CTSF CTSH CTTNBP2 CX3CL1 CXCL12 CYFIP1 CYP2A6 CYP2J2 CYP2S1 DAPK2 DBX1 DCAF12L2 DCHS1 DCHS2 DCLK2 DCX DEFB1 DEFB126 DEFB128 DES DHDH DIO2 DIO3 DIPK1C DIRAS1 DIRAS2 DLC1 DLEC1 DLG3 DLGAP4 DLK1 DLK2 DLX6 DMBT1 DMKN DMRT2 DNAJA4 DNAJC5G DNAJC6 DNER DOK5 DOK6 DPP6 DPYSL3 DSC2 DSC3 DSE DSG2 DUOXA1 DUSP18 DYDC2 DYSF E2F8 ECE1 ECEL1 ECRG4 EDNRA EFEMP1 EGFL7 EGLN3 EGR2 EGR3 EIF4E3 ELMOD1 EMILIN3 ENO4 ENOX1 ENPEP ENTPD8 ENTREP2 EPB41L1 EPHA3 EPHA4 EPHA5 EPHB4 EPN3 EPS8 EPX ERAS ERICH3 ERRFI1 ERVMER34-1 ESM1 ESR1 ETNPPL EVC F2RL1 FAAH FAM110B FAM131B FAM135B FAM13C FAM149A FAM162B FAM169A FAM174B FAM228A FAM43B FAM47E-STBD1 FAM81A FAM89A FAT1 FBLN1 FBN3 FBXO40 FBXO41 FBXO44 FCN1 FCRL4 FFAR2 FGF1 FGF12 FGF13 FGF14 FGF20 FGF22 FGF5 FHAD1 FHL5 FLNC FMO2 FN1 FNDC5 FOXG1 FOXI2 FOXL2 FOXQ1 FRMD1 FRMD4A FRMPD4 FRZB FSCN2 FSTL1 FSTL3 FUT2 FUT9 FXYD6 FZD8 GAB4 GABRA2 GABRB3 GABRE GABRG1 GABRG2 GABRG3 GADD45G GAL3ST4 GALNT15 GALNT18 GARIN5B GAS2 GAS6 GATA6 GBX2 GCOM1 GDA GDAP1L1 GDF7 GDNF GFI1 GFRA1 GFRA3 GHR GIPC2 GIPC3 GJA4 GJB2 GLB1L2 GLDN GLIPR2 GLP2R GLRA1 GLRA3 GLS2 GLT1D1 GLT8D2 GMNC GNAL GNG12 GNG13 GNG8 GNPDA1 GOLGA8B GOLM1 GPC3 GPR148 GPR158 GPR161 GPR33 GPR68 GPRASP2 GPRC5C GPRC5D GPRIN3 GPX5 GRAMD2A GREB1L GRHL2 GRID2 GRIN3A GRIN3B GRM1 GRM3 GRM8 GRXCR1 GSDME GTF2A1L GTF2IRD1 GUCA1A GULP1 HAAO HAMP HAPLN1 HAUS7 HCK HCRTR1 HDAC9 HEPACAM HEY2 HHATL HHIP HID1 HK1 HLA-DQB2 HLA-G HLCS HMCN1 HMGB4 HMGCLL1 HMGCS2 HNRNPCL1 HOMER3 HPSE HRC HS3ST3A1 HSD17B2 HSPA12A HTR3E HYLS1 ICOSLG ID4 IFITM5 IFNLR1 IGDCC3 IGF2 IGF2BP1 IGFBP6 IGFL1 IGFL2 IGFL3 IGFL4 IGLON5 IGSF1 IGSF3 IHO1 IL10RA IL15 IL15RA IL17A IL17C IL17D IL17RD IL1R2 IL1RAPL1 IL23R IL36G INSM1 INSRR IQSEC2 IQSEC3 IRF8 ISM1 ISM2 ITGA6 ITGA7 IZUMO2 JAG2 JAM2 JCAD JPH4 KCNA1 KCNA3 KCNB2 KCND2 KCNE4 KCNIP2 KCNIP4 KCNJ2 KCNJ3 KCNJ5 KCNK12 KCNK18 KCNN2 KCNQ3 KCNT2 KCNV1 KCTD8 KIAA1614 KIF1A KIF21A KIF26B KLC2 KLF15 KLHL14 KLHL34 KLK12 KLK9 KNCN KPNA7 KRT15 KRT20 KRT222 KRT25 KRT26 KRT27 KRT5 KRT82 KRTAP10-10 KRTAP10-7 KRTAP10-8 KRTAP12-2 KRTAP12-3 KRTAP2-1 KRTAP5-6 KRTAP5-9 LAMA1 LARP6 LASP1NB LBH LCE1B LCE1E LDHAL6A LEF1 LEPR LGALS13 LGALS3 LGALSL LGR5 LGR6 LIF LIMCH1 LINGO2 LIPI LMF1 LMO3 LMOD1 LMTK1 LONRF2 LOX LOXL1 LPAR2 LPAR3 LRAT LRFN3 LRP3 LRRC32 LRRC4 LRRC4B LRRC55 LRRIQ1 LSR LTF LYPD3 LYSMD2 M1AP MACROH2A2 MAGEA11 MAGEL2 MAGI1 MAL2 MALL MAMLD1 MAP7D2 MAPRE2 MARCHF1 MARCHF10 MARVELD2 MATN2 MB21D2 MCF2L2 MCHR2 MDGA1 MEFV MEOX2 MESP2 METRNL METTL24 MICAL3 MID1 MINAR1 MME MMP21 MOCOS MOCS1 MOS MPP2 MPZL2 MRAS MTNR1B MTUS2 MYH10 MYH11 MYO1B MYO1C MYO3A MYO6 MYOM2 MYOZ3 MYRIP NAALAD2 NACAD NALCN NALF2 NANOS2 NBL1 NCAM1 NCMAP NCS1 NDN NDRG4 NECTIN3 NEFH NELL2 NEUROG1 NFATC2 NFIX NID2 NIM1K NINJ2 NINL NKAIN1 NKX1-2 NLGN1 NLGN4X NLGN4Y NLRP14 NOTCH3 NOVA1 NOX4 NPFFR2 NPY NPY2R NR0B1 NRG1 NRK NRP1 NRXN2 NTF4 NTM NTN1 NTRK2 NUAK1 NXPH2 OASL OBSL1 OLFML2B OPCML OR10A3 OR14J1 OR1N2 OR2B6 OR2S2 OR51E1 OR52B2 OR5AU1 OR7D4 OR7G1 OSBPL6 OTOA OTOP1 OTX2 OXGR1 P2RX5 P4HA2 PABPC3 PACSIN1 PAK5 PALLD PALM2AKAP2 PANX2 PARD6G PAWR PAX3 PAX9 PCDH18 PCDH8 PCDHA13 PCDHA2 PCDHA8 PCDHAC1 PCDHGA1 PCDHGB6 PCP4 PCP4L1 PCSK1 PCSK1N PDE10A PDE1C PDE2A PDE4B PDE4D PDE4DIP PDE8B PDK4 PDLIM2 PDLIM4 PDPN PELO PF4V1 PFN2 PFN3 PGM5 PHACTR3 PHYHIPL PI3 PIANP PID1 PIP PITPNM3 PIWIL3 PKDREJ PLA2G2E PLA2G5 PLA2G7 PLBD1 PLCL1 PLD5 PLEK2 PLEKHB1 PLEKHG5 PLEKHH2 PLEKHO1 PLPPR3 PLPPR5 PNCK PNMA2 PNMA3 PNOC PODN PODNL1 PODXL2 POPDC1 PPARG PPFIA2 PPFIA4 PPFIBP2 PPL PPM1N PPP1R13B PPP1R1B PPP1R9A PRDM5 PRDM8 PRDX2 PREX2 PRICKLE1 PRKCZ PRMT8 PROM1 PRPH PRR23A PRRG3 PRRT4 PRRX2 PRSS35 PRSS50 PRSS55 PSAT1 PTCHD1 PTCHD4 PTGR1 PTH1R PTH2R PTPN14 PTPN3 PTPN5 PTPRD PTPRJ PTPRK PTPRS PTPRZ1 PURG PVALB PXDC1 RAB3B RAET1G RAMP3 RAP1GAP RAPGEF5 RARB RARRES1 RASGEF1C RASGRP1 RASL11B RBM24 RBP4 RBP7 RBPMS2 RDH16 REC114 REG1B REG3A RERG RETREG1 RGCC RGL3 RGS16 RGS20 RGS4 RGSL1 RHBG RHOB RHOBTB1 RIMKLA RIMS1 RIMS4 RIN2 RIPPLY2 RNF152 RNF157 RNF175 RNF180 RNF186 RNF212 ROBO2 ROR2 RORA RORB RPRML RPS6KA2 RSPO4 RTL5 RUNDC3A RUNX1T1 S100A8 S1PR3 SAA4 SACK1G SACS SALL4 SAMD11 SAMD4A SATB2 SCGB2A2 SCN10A SCRT2 SCUBE2 SEC31B SEMA3B SEMA3E SEMA3F SEMA4C SEPTIN4 SEPTIN5 SERINC2 SERP2 SERPINA9 SERPINE2 SERTM1 SFRP4 SFRP5 SFTPD SGCE SGIP1 SGK1 SGMS2 SH3BGRL2 SH3GL3 SHC3 SHC4 SHH SHROOM1 SHTN1 SIGIRR SIK1 SLC12A8 SLC13A2 SLC13A4 SLC15A3 SLC16A14 SLC16A2 SLC16A6 SLC16A9 SLC1A1 SLC1A2 SLC1A6 SLC22A17 SLC22A31 SLC24A4 SLC25A2 SLC30A4 SLC35C1 SLC35G2 SLC38A3 SLC4A4 SLC5A5 SLC5A8 SLC6A20 SLC6A8 SLC6A9 SLCO2A1 SLCO5A1 SLFN12L SLIT2 SLITRK4 SMAGP SMIM17 SMIM3 SMO SMOC1 SMPDL3A SNAI2 SNAP91 SNTB1 SNX16 SNX24 SNX25 SNX7 SORBS3 SOWAHA SOWAHB SOWAHC SOX18 SOX3 SOX30 SOX5 SOX7 SOX9 SPACA1 SPAG6 SPATA3 SPATS2L SPESP1 SPHKAP SPINT1 SPIRE2 SPMIP6 SPNS3 SPON1 SPRR2D SPSB1 SPSB4 SPX SRD5A2 SRMS SRPRB SRY SSPN SST SSTR2 SSUH2 ST6GAL2 ST6GALNAC2 ST8SIA2 ST8SIA3 ST8SIA5 STEAP2 STK32A STK32B STRA6 STXBP5L STXBP6 SULF1 SV2C SVEP1 SYBU SYCE1 SYCP1 SYDE2 SYNC SYNDIG1L SYNE1 SYNGR3 SYT1 SYT10 SYT13 SYT14 SYT3 SYT4 TAC1 TACR1 TAFA3 TAFA5 TAMALIN TAT TBC1D1 TBPL2 TBX3 TC2N TCF15 TCIM TDRP TEKT4 TENM3 TF TGFBR3L THBD THBS1 THNSL2 THPO TLCD5 TLR2 TMC5 TMC7 TMCC3 TMEFF2 TMEM121 TMEM132C TMEM150C TMEM196 TMEM200B TMEM229A TMEM240 TMEM45B TMEM51 TMEM74B TMPRSS12 TNFRSF11B TNFRSF1B TNP1 TOM1L1 TP73 TPBG TPBGL TPM1 TPTE TRHDE TRIM29 TRPA1 TRPC4 TRPC5 TRPC6 TRPM8 TRPV4 TSLP TSPYL5 TTC34 TTC39A TTC9 TTLL6 TTLL9 TTPA TUB TUBA4A TUBB4A TUBB6 TUBB8 TUSC3 UACA UBE2E2 UBL4B UBXN10 UCHL1 UCP1 UGT1A1 UGT1A3 UGT1A4 UGT8 UNC80 USH1C VEGFC VWA2 VWA3B VWC2 WBP2NL WDR86 WFDC10B WFDC6 WFDC9 WLS WNT11 WNT2 WNT5B WNT7A WNT9B WWTR1 ZAR1 ZBTB8B ZFHX4 ZFP2 ZIC3 ZKSCAN7 ZNF177 ZNF208 ZNF215 ZNF300 ZNF365 ZNF501 ZNF648 ZNF662 ZNF729 ZNF793 ZNF804B ZNF853 ZNF99 ZNRF4 ZSWIM5 ZYG11A

Column: srep12319-s1.xls-Sheet1-Unnamed_7
Caption: Supplementary table 1
Genes (814): A1CF ABCB4 ABHD12B ABTB3 ACOXL ACP5 ACSL6 ACSS3 ACTL9 ACTN2 ACVRL1 ADAM11 ADAM19 ADAMTS14 ADAMTS20 ADAMTS7 ADAMTSL3 ADCY2 ADCY9 ADGRB2 ADGRB3 ADGRG6 ADGRL4 ADM2 AGTR1 AIF1L AIFM2 AIFM3 AKAP12 ALDH1L1 ANK2 ANKDD1A ANKRD1 ANKRD18A ANKRD18B ANKRD30B ANKRD34B ANO5 AP1M2 APBB1 APCDD1 AQP4 ARHGAP29 ARHGAP36 ARHGEF10L ARPP21 ART5 ASIC2 ASRGL1 ATP1B2 ATRNL1 AVPR1B B3GAT2 B4GALNT2 BAIAP3 BDKRB1 BDNF BEAN1 BEGAIN BMAL1 BMP3 BMP4 BMP8B BMPR1B BPIFA1 BPIFA2 BRINP2 BSND C11orf87 C1QL1 C1QTNF12 C1orf87 C2 C22orf31 C2CD4A C2CD4B C3orf80 C6orf141 C7 C7orf57 CA3 CA7 CABYR CACNA1H CACNB2 CACNG6 CACNG8 CADM1 CALB1 CALB2 CALCR CAMK2B CASR CAV2 CCDC3 CCDC39 CCDC60 CCDC74A CCK CD1A CD70 CD8A CDA CDC50B CDH12 CDH2 CDH6 CDH7 CDK5R2 CDKN1A CDKN2A CELF2 CELF3 CELSR1 CERS1 CES1 CFAP46 CFAP69 CFTR CGNL1 CHAD CHDH CHGA CHL1 CHODL CHRD CHRM2 CHRNA1 CHST8 CKAP4 CKB CLDN14 CLDN7 CLMB CLPSL2 CLUL1 CMTM8 CNIH3 CNR1 CNTN5 CNTNAP5 COL11A1 COL15A1 COL1A2 COL22A1 COL24A1 COL5A2 COL9A2 CORO2B COX6B2 CPE CPLX3 CPM CPT1C CRACDL CRIM1 CRIP1 CSDC2 CSF1 CSPG4 CST6 CTNND2 CTSF CWH43 CXCL14 CXCL5 CYP2A6 CYP4X1 CYP4Z1 DAW1 DCAF12L2 DCBLD1 DCLK2 DDAH1 DEFB119 DES DIO2 DIO3 DIRAS2 DKK2 DKK4 DLC1 DLG2 DLG3 DLGAP1 DLK1 DLK2 DLX6 DNASE1L2 DNER DOC2A DOC2B DOK6 DPP10 DPP4 DPP6 DRAXIN DRC1 DRC5 DRD2 DRD4 DRGX DSCAM DTNA DTX1 DYSF ECRG4 ECT2L EFNA1 EFNA5 EGLN1 EGR2 EGR3 ELANE ELAVL4 ELOVL4 EMP2 ENAH ENO4 EPB41L1 EPHA2 EPHA5 EPHX3 EPHX4 EPN3 ERAS ERBB2 ERC2 ERICH3 ERICH5 ERN2 ESM1 ESRP2 ESRRG ETNPPL EVC F11 F13A1 FABP7 FAM131B FAM13C FAM169A FAM20C FAM241B FAM3B FAM47E-STBD1 FAM81A FAT1 FBLIM1 FBLN7 FBN2 FBN3 FBP2 FBXO41 FGA FGF12 FGFR2 FGFR3 FILIP1 FLI1 FMO2 FOXB2 FOXC1 FOXI2 FOXL2NB FOXQ1 FRAS1 FRMD4A FRRS1L FST FSTL1 FSTL3 FSTL5 FZD3 FZD4 GABRA1 GABRA2 GABRA4 GABRB3 GABRG1 GABRG3 GALNT13 GALNT17 GALNT8 GALNT9 GAREM1 GAS2 GAS6 GATA5 GATM GBX1 GCOM1 GDA GDNF GFI1 GHR GIPC2 GJB2 GJB3 GJC1 GLB1L2 GLIS1 GLRA3 GMNC GNAL GNMT GPC3 GPC6 GPR139 GPR143 GPR150 GPR161 GPR26 GPR27 GPR63 GPR85 GRB14 GRB7 GREB1 GRHL2 GRIN2B GRP GRXCR1 GSDME GTF2IRD1 GUCY1A2 GUCY2D GULP1 HAAO HAPLN1 HAS3 HCN1 HECW2 HEPACAM HIF3A HLA-F HLCS HMCN1 HMGCLL1 HOMER3 HPSE HR HRH1 HRK HS3ST1 HS3ST3A1 HS3ST6 HSPB2 HSPB8 HTR1E ID3 IGF2 IGF2BP1 IGFBP2 IGFL2 IGFL3 IGSF9B IL11 IL17C IL1R2 IL33 INSM2 IQCF5 ITGA3 ITGA7 ITIH5 ITPR3 JAG2 JAKMIP1 JPH1 KCNA4 KCNAB1 KCNB2 KCNG2 KCNG3 KCNH2 KCNH7 KCNH8 KCNIP3 KCNIP4 KCNJ10 KCNJ3 KCNJ5 KCNK1 KCNMB4 KCNQ1 KCNQ4 KCNS3 KCNT1 KCNV1 KCTD1 KCTD8 KIF17 KLC2 KLF4 KLHL14 KLHL35 KLK13 KLK6 KLK8 KREMEN1 KRT19 KRT222 KRT25 KRT5 KRT83 KRT9 KRTAP10-5 KRTAP2-1 KRTAP2-3 KRTAP5-3 LAMP3 LAYN LEF1 LEPR LGALS3 LGALSL LGMN LHCGR LINGO2 LMO1 LMO3 LMTK1 LONRF3 LOX LPAR3 LPO LRP3 LRRC3B LRRC4C LRRIQ1 LTF LYSMD2 MACROH2A2 MAL2 MAMLD1 MAP6 MAPK13 MAPK4 MAPRE3 MARCHF1 MARVELD3 MAST1 MATK MB21D2 MCF2L MCF2L2 MCOLN2 MDFI MDK MEIOC MEOX2 MET MGAT5B MICAL3 MKX MME MMP16 MMP28 MOCOS MOCS1 MPPED1 MROH5 MSC MTARC2 MYO1B MYO3A MYOD1 NAALAD2 NACA2 NALCN NBL1 NCAM2 NCMAP NDRG4 NECTIN3 NEFM NEIL1 NELL1 NELL2 NES NETO1 NETO2 NEURL1 NEUROG1 NGF NIM1K NKAIN3 NKD2 NKX6-2 NKX6-3 NLGN1 NLGN4Y NOL3 NOTCH3 NR0B1 NRG1 NRP1 NRSN1 NRXN1 NSUN7 NTNG1 NTRK1 NTRK3 OLFM3 OLFML2A ONECUT2 OPRM1 OR10G3 OR14I1 OR14J1 OR2B6 OR7A10 OR8B12 OSBPL6 OSMR OTOP1 OXGR1 P2RX2 P4HA2 PAH PAK3 PAK5 PALD1 PANX2 PAQR5 PARD6G PATE1 PAWR PAX3 PAX4 PAX9 PCDHA10 PCDHA13 PCDHAC1 PCDHB3 PCDHGB6 PCGF2 PCP4L1 PCSK1 PCSK2 PDE10A PDE2A PDE4D PDE5A PDGFA PDK4 PDLIM4 PDZD7 PENK PERM1 PFN2 PFN3 PGR PHACTR3 PHF21B PHYHIPL PI16 PI3 PIANP PLA2G7 PLCD1 PLCXD3 PLEKHA7 PLEKHB1 PLEKHO1 PLK5 PLLP PLPP4 PNCK PNOC PODNL1 PODXL2 PON3 POU3F1 POU3F4 PPARGC1A PPFIA2 PPP1R1B PRAC1 PRCD PRICKLE1 PRKCZ PRKG1 PRMT8 PROK1 PROM1 PRR23A PRR23C PRR35 PRRG3 PRSS12 PRSS3 PRSS33 PSKH2 PTGES PTGFRN PTH1R PTH2R PTPRF PTPRK PXDC1 RAB20 RAB3B RAD51AP2 RADIL RAI14 RALYL RAPGEF4 RASGRF1 RASGRP1 RASSF10 RASSF8 RBFOX1 RBM24 RBM46 RBMS1 RBP1 RBP4 RBPMS2 RDH13 RDH16 REG1B RETREG1 RFPL2 RGL1 RGL3 RGS4 RGS6 RGS8 RHOU RIMKLA RIMS1 RNF152 RNF157 RNF175 RNF180 RNF32 ROBO2 ROR1 RORA RPS6KA2 RSPO3 RTKN RTL5 S100A7 S1PR1 S1PR3 SAA4 SACK1B SALL2 SCD5 SCIN SCRT1 SDK2 SEMA3F SEMA6A SEPTIN10 SEPTIN3 SERINC2 SERP2 SERPINA5 SERPINB8 SFRP5 SH3GL3 SHISA6 SHTN1 SIAH3 SLC12A5 SLC16A11 SLC16A12 SLC16A2 SLC17A8 SLC1A3 SLC1A6 SLC22A2 SLC22A24 SLC24A4 SLC30A3 SLC30A4 SLC30A8 SLC34A2 SLC37A2 SLC38A3 SLC5A7 SLC6A7 SLCO2A1 SLCO5A1 SLIT2 SLITRK4 SLN SMAGP SMOC1 SNCAIP SNX16 SORBS3 SOWAHB SOX1 SOX13 SOX17 SOX8 SPACA1 SPAG6 SPATA19 SPATS2L SPSB4 SPTSSB SPX SRPRB SRRM4 SSPN SSTR2 ST6GAL2 ST6GALNAC2 ST6GALNAC5 ST8SIA2 STAC2 STEAP2 STUM STXBP1 STXBP5L STXBP6 SULF1 SULF2 SVEP1 SYCE1 SYNE1 SYT1 SYT10 SYT13 SYT5 TAAR8 TACR3 TAFA5 TAMALIN TAT TBC1D9 TBL1Y TBXT TCEAL6 TCF15 TCF7 TCHHL1 TEKT4 TEX26 TFAP2E TGFBR3 THBD THBS2 TLCD5 TLE1 TLL2 TMCC2 TMEFF2 TMEM132C TMEM145 TMEM196 TMEM255B TMEM45B TMEM54 TMSB15A TOM1L1 TPBG TPD52L1 TPPP3 TRIL TRIM17 TRNP1 TRPA1 TRPC4 TRPC5 TRPM8 TSPAN33 TTC22 TTC9 TTLL9 TTPA TUBA4A TUSC3 UBE2QL1 UBL4B UBXN10 UCHL1 UPK3A USP29 USP44 VGLL3 VSNL1 VWA5B1 VWA5B2 WDR72 WFS1 WNK3 WNT10A WNT5A WNT8B XKR4 XKRX ZBTB8B ZFHX4 ZNF214 ZNF215 ZNF300 ZNF354C ZNF365 ZNF385D ZNF462 ZNF518B ZNF532 ZNF578 ZNF648 ZNF883 ZSCAN23 ZSWIM5
